Gene lists read by software from the paper's tables and supplementary files (Rummagene). Names were converted to human gene symbols, whatever the organism studied; row order is not kept.

Genes (13): APC ARID1A ATM CDKN2A CTNNB1 ERBB2 ERBB3 KMT2D KRAS PIK3CA RNF43 SMAD4 TP53
Column: cimb-47-00932.nxml-Table_2-Gene

Genes (12): ATRX CTNNB1 FANCA IRS2 KRAS LRP1B PREX2 RARA SF3B1 SMAD4 SOX9 TP53
Column: cimb-47-00932.nxml-Table_3-Gene

Genes (5): ATM BAP1 ERBB2 KRAS PIK3CA
Column: cimb-47-00932.nxml-Table_5-Gene_Chi-Squared

Paper: PMC12651240
